Paper: PMC8593475
Gene lists read by software from the paper's tables and supplementary files (Rummagene). Names were converted to human gene symbols, whatever the organism studied; row order is not kept.

Column: fcvm-08-738060.nxml--Unnamed_0
Caption: Mix (AQ131-01, TransGen Biotech, USA). The primers used in real-time PCR are listed in **Table 1**  The primers used in real-time polymerase chain reaction (PCR)ABCG5ApoBCETPGAPDHHMGCoA SynthetaseHMGCoA ReductaseMTPNPC1L1SRB1SREBP1cVLDLR
Genes (6): ABCG5 CETP GAPDH NPC1L1 SCARB1 VLDLR
